Paper: PMC11794352
Gene lists read by software from the paper's tables and supplementary files (Rummagene). Names were converted to human gene symbols, whatever the organism studied; row order is not kept.

Column: 11904_2025_Article_723.nxml-Table_1-Marker
Genes (14): CD44, KLRB1, CD69, CXCR5, CCR5, SLAMF1, CCR6, CD38, PTPRC, CXCR3, ICOS, TNFRSF4, PDCD1, CD2

Column: 11904_2025_Article_723.nxml-Table_1-Study
Genes (13): CCR5, PTPRC, CCR6, IL2RA, CXCR5, KLRB1, TIGIT, TNFRSF4, CXCR3, CD38, ICOS, CD2, SLAMF1
